Source: Rummagene, which extracts columns of genes from supplementary tables. Genes are given as human symbols even where the study used another organism, and not in the table's order.

Genes (51): NCR3 FGD3 LY6G6D ABHD16A PLET1 NIPBL TEX12 AIF1 BCO2 P2RY12 ZDHHC21 PRRC2A FAM120A SDHD FAM120AOS ATF6B NCAM1 SUSD3 LRP8 ATP6V1G2 MPIG6B SLC15A1 PCLO CSNK2B CARD19 CKAP2 PIH1D2 NNMT LY6G5C FARP1 GPR183 ERCC6L2 TMEM161B BICD2 DOCK9 BAG6 PHF2 NINJ1 EGFL8 ZC3H7B WNK2 TTC12 PDZRN4 CADM2 TIMM8B PTS PPT2 IL18 MSH5 TMPRSS5 NKAPD1
Column: 41588_2021_950_MOESM4_ESM.xlsx-Supplementary_Table_10-symbol
Caption: quality control, we identified a total of 40,548 UKB participants of European ancestry (Fig. **1**)  Supplementary Tables 1–22

Paper: PMC8571093
